Paper: PMC11061124
Gene lists read by software from the paper's tables and supplementary files (Rummagene). Names were converted to human gene symbols, whatever the organism studied; row order is not kept.

Column: 41598_2024_60715_MOESM1_ESM.csv--Annotation
Genes (37): ADM2, AGO2, AKAP13, ANKFY1, BIRC6, C19orf12, CAPNS1, CCT5, CIRBP, COX11, CRIM1, DHX32, DOC2B, EIF3C, EMP1, EPS15L1, FBL, GNB1, HUWE1, IMPDH2, L1CAM, MYO18A, MYO9A, NUP205, PPL, PTPDC1, SH3KBP1, SLC11A2, SNX30, SOCS6, SSH1, TENT5A, TUT4, UBXN7, USP6NL, YTHDC1, ZDHHC11

Column: 41598_2024_60715_MOESM2_ESM.xlsx-Upregulated_signif_transcriptom-Annotation
Genes (1013): AACS, AAK1, ABCA7, ABCC4, ABLIM2, ACACA, ACBD4, ACD, ACOT9, ACSF2, ACTN4, ACTR10, ACVR2B, ADARB1, ADAT2, ADCK1, ADGRG5, ADM2, ADNP, ADNP2, ADSS2, AFMID, AGO2, AGPAT4, AHNAK2, AIFM2, AK2, AKAP1, AKAP11, AKAP13, AKR1A1, AKT1, ALDOA, AMZ2, ANKFY1, ANKHD1-EIF4EBP3, ANKRD10, ANKRD18A, ANKRD6, ANXA10, ANXA2, AP1M2, APOL6, ARHGAP32, ARHGAP4, ARHGAP44, ARHGEF12, ARHGEF7, ARID1A, ARID3A, ARID4A, ARL2BP, ARL6IP6, ARMH4, ARPC5L, ASAH2B, ASCC2, ASH1L, ASMTL, ASPH, ASS1, ATP11A, ATP11C, ATP13A3, ATP1A3, ATP2A3, ATP5PB, ATXN2, ATXN2L, ATXN3, AUH, AURKA, B3GALNT2, B4GALNT4, B4GALT2, BACH1, BAHCC1, BAZ2A, BBOF1, BCAP31, BCL2L13, BCL9L, BCOR, BEND7, BLTP3B, BLZF1, BORCS5, BRD1, BRD2, BRMS1L, BROX, BRSK2, BRWD1, BRWD3, BTN2A2, C19orf12, C1orf116, C2CD2L, C3orf18, C5orf24, CA11, CABLES1, CALCOCO2, CAMK2G, CAMSAP1, CAPRIN2, CARM1, CARMIL2, CARS1, CASP8AP2, CBX7, CCDC125, CCDC137, CCDC171, CCDC47, CCDC57, CCNC, CCT5, CCT8, CCZ1, CD109, CD47, CD59, CD99, CDC42BPG, CDK5R1, CDK8, CDV3, CDYL, CEBPB, CECR2, CEMIP, CENPI, CEP152, CEP170B, CEP89, CERS4, CGNL1, CHCHD10, CHD1, CHD6, CHD9, CHKA, CHMP2A, CHMP7, CHRNE, CHST11, CHURC1-FNTB, CIBAR1, CIT, CIZ1, CKAP2, CKAP4, CKMT1B, CLCC1, CLEC16A, CLTB, CLUH, CMC2, CMIP, CMTM4, CMTR2, CNDP2, CNIH4, CNOT2, CNOT6L, CNST, COBLL1, COG2, COG4, COL13A1, COL18A1, COL27A1, COL6A2, COX11, CPAP, CPM, CPNE3, CPNE7, CPOX, CPPED1, CRACD, CREBBP, CREBRF, CRIM1, CSAG3, CSNK1G3, CSTF3, CTDSPL, CTDSPL2, CTNNA1, CTNNBIP1, CTNND1, CTSB, CWC25, CYFIP1, CYP2R1, CYP4F12, CYTH1, DAP, DAZAP1, DBF4B, DBN1, DCAF10, DCAF6, DCAF8, DCTPP1, DDIT4, DDX56, DENND1B, DENND6A, DHX32, DICER1, DIP2A, DIP2B, DIS3L, DIS3L2, DISC1, DISP1, DLG1, DMPK, DMXL1, DMXL2, DNA2, DNAAF3, DNAH10, DNAH17, DNAJC13, DNAJC25, DNAJC7, DOC2A, DOCK9, DOK4, DPH1, DPP3, DPY19L3, DSG2, DVL3, DYM, DYRK1A, EBNA1BP2, EBPL, ECH1, ECHDC2, EDC3, EDEM3, EEA1, EEF2K, EFNA2, EFTUD2, EGFR, EGR3, EHF, EIF2AK3, EIF2S2, EIF3L, EIF4A3, ELAPOR2, ELAVL1, ELP5, EML1, EMP1, EMSY, ENAH, ENDOV, ENOX1, ENTPD6, ENTREP3, EP400, EPB41L1, EPG5, EPS15L1, ERICH1, EWSR1, EXTL3, FAM177A1, FAM20B, FANCI, FAR1, FBL, FBXL16, FBXL18, FBXO21, FBXO27, FBXO31, FBXO44, FBXO45, FCHO1, FER, FGFRL1, FGGY, FHAD1, FLII, FLVCR1, FMNL1, FOXC1, FOXD1, FOXRED2, FPGT-TNNI3K, FRAS1, FRMD8, FRS2, FRYL, FUS, FYCO1, GALNS, GALNT10, GALNT18, GAN, GAPVD1, GAR1, GAREM1, GARRE1, GAS2L3, GBE1, GCSH, GGA1, GINS4, GIPC1, GJC1, GK, GLCCI1, GLIS2, GM2A, GMPS, GNAL, GNAQ, GNAS, GNB1, GNPNAT1, GOLGA3, GOLGA4, GOLGA8A, GOLGA8B, GOLGB1, GOLM2, GORAB, GOSR2, GPALPP1, GPAT2, GPR161, GPSM2, GRAMD1B, GRB10, GRB2, GREB1L, GSE1, GSK3B, GSN, GSTM4, GTF2H3, GTPBP4, HAGH, HDAC4, HDAC6, HDAC8, HDGF, HEATR6, HECTD3, HECTD4, HEMK1, HEXIM1, HHAT, HIBADH, HIPK2, HIVEP2, HLCS, HMG20A, HMGB1, HNRNPA1L2, HNRNPM, HOMER2, HOOK2, HOXA1, HOXB6, HSH2D, HSPA1A, HTR1D, HUWE1, HYOU1, IARS2, IER5L, IFT52, IGDCC4, IGF2BP3, IKZF4, IL4R, ILF3, IMMP2L, INTS9, IPO4, IQCK, IQGAP1, IRAK4, IRF2BPL, IRS2, ITCH, ITGA6, ITGA7, ITPK1, ITPR2, IVD, IZUMO1, JMY, JRK, KANSL1, KATNAL2, KATNIP, KCTD7, KDM5C, KDM6B, KIAA0753, KIAA0930, KIAA1328, KIAA1671, KIF13A, KIF13B, KIF16B, KIF23, KIF26A, KLF3, KLF5, KLF7, KLF8, KLHDC10, KLHL13, KLHL28, KLHL36, KLHL8, KLK10, KMT2A, KMT2C, KPNA6, KREMEN2, KRT8, KSR2, KTN1, L2HGDH, LAMA5, LAMB1, LAMC1, LARP1, LASP1, LCORL, LENG8, LIG4, LMBR1, LMO7, LMTK3, LPP, LRBA, LRP1B, LRRC14, LRRC3, LRRC49, LRRC59, LRRK1, LRRN2, LSG1, LSM14A, LSM3, LYRM4, LYSMD4, LZIC, MAGED1, MAML1, MAP2K7, MAP3K14, MAP3K9, MAP4K5, MAP7D1, MAPK13, MAPK7, MAPT, MARK3, MAST3, MATR3, MAVS, MAZ, MBTD1, MCM8, MCOLN3, MCTP2, MDM2, ME2, MED1, MEF2A, METTL16, MFGE8, MFSD11, MGAM, MICOS10, MICOS10-NBL1, MID1, MIER2, MINAR1, MINDY2, MINK1, MIS18BP1, MKNK1, MLLT6, MLXIP, MMP25, MNT, MORF4L1, MPP7, MPST, MRI1, MRM2, MRPL3, MRPS22, MSH4, MSX1, MTA1, MTAP, MTARC1, MTCL1, MTHFD1, MTM1, MTMR3, MTOR, MTPAP, MTRF1, MTSS2, MVP, MX1, MXI1, MYH15, MYO10, MYO18A, MYO19, MYO1D, MYO5A, MYO5B, MYO6, MYO9A, MYZAP, N4BP2L2, NAP1L1, NAV3, NBEA, NBPF19, NCAPG2, NCKAP5L, NCOA6, NDE1, NDUFC1, NDUFS8, NEDD8-MDP1, NEK6, NFAT5, NHLRC2, NIN, NIPA2, NLGN2, NLK, NLRC5, NLRX1, NOD2, NPIPB12, NPIPB3, NPLOC4, NPR2, NQO2, NR2C1, NR2F1, NSFL1C, NTHL1, NUBP1, NUBPL, NUDT4, NUP205, NUP85, NXN, OAZ2, OBSCN, ODR4, OGA, OLFM1, ONECUT2, OSBP, OSBP2, OSBPL1A, OSBPL8, OTUD7B, OXSR1, P4HA1, PABPC1L, PALLD, PAN2, PAPLN, PARK7, PAWR, PCBP2, PCBP3, PCID2, PDCD10, PDCL, PDE4A, PDE9A, PDHX, PDS5A, PDXDC1, PER1, PER2, PEX2, PFDN5, PGBD2, PGD, PGPEP1, PHGDH, PHOSPHO2-KLHL23, PHPT1, PI4K2A, PICALM, PIF1, PIGN, PIGO, PIGX, PIK3CD, PIK3R2, PIP4K2B, PKN1, PLCB4, PLCD3, PLEKHA2, PLEKHA4, PLEKHA6, PLEKHH1, PLP2, PM20D2, PMFBP1, PMS2, POLA1, POLG, POLL, POLR2B, POLR3E, POM121C, POMGNT1, POTEJ, PPARG, PPFIA3, PPL, PPP1R12C, PPP1R13B, PPP1R9A, PPP2R5E, PRAME, PRC1, PRDM15, PRDM2, PRIM1, PRKAR1A, PRMT1, PRORP, PROSER2, PRPF8, PRR14L, PSMD12, PSME2, PTCH2, PTEN, PTGES3, PTK2B, PTP4A1, PTPDC1, PTPN2, PTPRF, PUS7L, PXN, PYCR1, PYCR2, R3HDM2, RAB11FIP2, RAB11FIP3, RAB2B, RAB31, RAB35, RAB36, RAB3B, RABGEF1, RABL6, RAC2, RAD23B, RAD9A, RALGAPA1, RALGAPB, RAP1GAP2, RAPGEF5, RASSF2, RAVER1, RBCK1, RBFOX2, RBM23, RBM4, RC3H1, RCBTB1, RCC1, RCCD1, RCOR3, REST, REXO5, RFC5, RFX2, RGL2, RGS5, RIF1, RIPOR1, RLF, RMDN3, RNASEH1, RNASEH2C, RNF103-CHMP3, RNF115, RNF149, RNF168, RNF169, RNF213, RNF6, ROR2, RPL26, RPL35, RPS19, RPS6KA3, RPS6KB1, RPS6KC1, RRAGD, RRBP1, RSRC1, RSU1, RTN4IP1, RTN4RL1, RUNX1, RUNX3, RUVBL2, RXRB, S1PR2, SACS, SAMD4A, SBF1, SBK1, SBNO2, SCAP, SCAPER, SCFD1, SCN8A, SCNN1A, SCRIB, SCRN2, SDF4, SDHC, SEC14L1, SEC23B, SEC24A, SECISBP2, SELENOI, SEMA6B, SENP2, SEPTIN7, SERPINB1, SERPINB8, SETD1A, SETD6, SF3A3, SF3B2, SFPQ, SGK2, SH2B3, SH3KBP1, SH3PXD2B, SHOX2, SIN3A, SINHCAF, SIPA1L1, SIPA1L2, SIPA1L3, SIRT2, SKAP2, SLC11A2, SLC16A7, SLC16A9, SLC22A31, SLC25A1, SLC2A13, SLC35A1, SLC35E3, SLC38A5, SLC44A1, SLC45A1, SLC6A8, SLC7A1, SLC7A11, SLC9A5, SLC9A7, SLTM, SLX4IP, SMARCA1, SMARCC1, SMCHD1, SMG1, SMIM13, SMU1, SMUG1, SMURF2, SNAP47, SNIP1, SNPH, SNRNP200, SNRPD3, SNX22, SNX30, SOCS6, SORBS1, SOX9, SP140L, SP4, SPG21, SPTAN1, SPTLC2, SRGAP1, SRP14, SRP72, SSBP1, SSH1, ST3GAL6, ST6GALNAC2, ST6GALNAC5, STAG1, STAU1, STK4, STMN1, STN1, STRN4, STXBP6, SUDS3, SUN2, SWT1, SYMPK, SYNE2, SYNE3, SYNJ1, SYNRG, SYT1, SYT17, SYT3, SYTL3, SYTL4, SYTL5, TAF13, TAF15, TAOK1, TAOK3, TARBP1, TBC1D12, TBC1D16, TBC1D17, TBC1D2B, TBC1D3E, TCF12, TCF7L2, TCTN1, TCTN3, TEAD2, TENT4A, TFIP11, TGFA, TGIF1, THOC7, THOP1, TIAM1, TIMM29, TIMM9, TJP1, TLE3, TLN2, TMEM143, TMEM158, TMEM164, TMEM165, TMEM51, TMEM59L, TNFRSF19, TNK1, TNK2, TNRC18, TNRC6B, TNS4, TOB1, TOMM40L, TP53INP2, TPM4, TPT1, TRAF3, TRAPPC8, TRIB3, TRIM27, TRIM38, TRIM56, TRIM72, TRIO, TRPM2, TRPV2, TTBK2, TTC14, TTC39B, TTC39C, TTC8, TUT4, TVP23C-CDRT4, TXNDC15, TYMP, U2AF2, UBA52, UBAP2L, UBE2E1, UBE2E3, UBE2I, UBE2V2, UBE2W, UBE3A, UBE4B, UBR7, UBXN7, UCHL5, UGGT1, ULK1, UNC13A, UPF1, USP14, USP15, USP31, USP48, USP54, USP6NL, VAV2, VEZT, VHL, VPS13B, VPS13C, VPS35L, VWA5B2, VWA8, WAC, WDR25, WDR47, WDR54, WDR59, WIPF2, WRAP73, WWOX, WWP2, XPO4, XPO6, XRCC1, YBX3, YIF1B, YTHDC1, YY1, ZBTB1, ZBTB38, ZBTB46, ZC3H4, ZDHHC11, ZDHHC17, ZDHHC20, ZDHHC9, ZFAND6, ZFHX3, ZFP62, ZFPM1, ZHX3, ZMIZ1, ZMYM1, ZMYM2, ZMYM5, ZNF117, ZNF133, ZNF146, ZNF165, ZNF180, ZNF185, ZNF219, ZNF227, ZNF233, ZNF26, ZNF263, ZNF264, ZNF276, ZNF319, ZNF320, ZNF324B, ZNF395, ZNF397, ZNF44, ZNF468, ZNF527, ZNF561, ZNF592, ZNF618, ZNF619, ZNF652, ZNF678, ZNF711, ZNF740, ZNF75A, ZNF81, ZNF816-ZNF321P, ZNF83, ZNF839, ZNRD2, ZSWIM4, ZZEF1

Column: 41598_2024_60715_MOESM2_ESM.xlsx-Downregulated_signif_transcript-Annotation
Genes (1402): AAR2, ABCA7, ABCB9, ABCC3, ABHD14B, ABL2, ACAA1, ACBD4, ACBD6, ACIN1, ACTMAP, ACTN4, ACTR10, ACVR1B, ACVR2B, ADA2, ADAMTSL5, ADAR, ADARB1, ADAT1, ADCY7, ADGRE2, ADNP, ADNP2, AFMID, AGAP6, AHCTF1, AHCY, AHNAK, AHR, AJUBA, AKAP1, AKAP11, AKAP12, AKAP8L, AKNA, AKT2, ALAS1, ALDH1L2, ALG11, ALOX12, ALOXE3, ALPK2, AMDHD1, AMMECR1L, AMZ2, ANKFY1, ANKRD10, ANKRD13A, ANKRD17, ANKRD24, ANO1, ANO8, ANTKMT, AP1G2, AP2B1, AP2S1, APEH, APOOL, ARF3, ARHGAP17, ARHGAP23, ARHGAP29, ARHGAP32, ARHGAP33, ARHGAP44, ARHGEF11, ARHGEF40, ARID4A, ARL6IP5, ARMC5, ARMH4, ARPC5L, ARSA, ARVCF, ASAH2, ASH1L, ATAD5, ATG4D, ATG7, ATP11A, ATP13A3, ATP2A3, ATP2C1, ATP2C2, ATP6V1B1, ATP6V1D, ATP9B, ATXN2L, ATXN7L3, AURKAIP1, AVIL, AXIN2, B3GALNT2, B3GLCT, B4GALNT1, BACH1, BAHD1, BAIAP2, BCAS3, BCAT2, BCL2L13, BCL2L2, BCL3, BCLAF3, BECN1, BEGAIN, BICRA, BID, BIRC6, BIVM-ERCC5, BLM, BLTP2, BLTP3B, BOK, BPNT1, BRAT1, BRCC3, BRD1, BRD2, BRD7, BRD8, BRI3, BRIP1, BTBD6, C14orf93, C19orf12, C19orf44, C19orf47, C21orf91, C6orf132, C8orf33, CA5B, CACNA1A, CACNA1G, CAMKK2, CAMSAP2, CAMSAP3, CAPG, CAPN15, CAPNS1, CAPS2, CARMIL2, CASC3, CASP2, CASS4, CBFA2T2, CCDC122, CCDC124, CCDC57, CCDC9, CCNDBP1, CCNK, CCNL1, CCP110, CCT5, CD40, CD46, CD47, CD99, CDC25B, CDC42BPA, CDC45, CDCP1, CDK11A, CDK12, CDK2AP1, CDK5R1, CDK5RAP1, CDPF1, CDS2, CEBPA, CEBPB, CECR2, CENATAC, CENPS-CORT, CEP131, CEP170, CEP192, CEP250, CEP350, CEP43, CEP57L1, CEP85, CFAP251, CFAP410, CFAP54, CFAP97, CFD, CGNL1, CHAD, CHD1L, CHD6, CHD9, CHKA, CHM, CHMP1A, CHST12, CHST6, CIRBP, CIZ1, CKAP4, CKB, CKMT1B, CLASP2, CLCN5, CLK2, CLN3, CLTCL1, CLU, CNIH4, CNOT2, CNOT7, CNPY3, CNST, COA8, COCH, COL13A1, COLEC12, COMMD4, COMMD6, COPB2, COQ10A, COQ8B, CORO2B, CORO6, COX11, COX20, COX5A, CPAP, CPM, CPNE3, CPNE7, CPSF1, CRLF1, CRTC1, CSNK1G1, CSNK1G2, CSTF2, CTBP2, CTC1, CTDP1, CTDSP1, CTDSPL2, CTNS, CTSA, CTSB, CTU2, CUEDC1, CWC25, CYFIP1, CYLD, CYP19A1, CYP1A1, CYTH2, DAPK2, DBF4B, DCAF4, DCAF5, DCBLD2, DCP2, DDA1, DDHD1, DDIAS, DDR2, DDX19A, DDX5, DDX52, DDX55, DDX6, DEAF1, DEDD, DEF8, DENND10, DENND1B, DENND6B, DEPDC1B, DEPDC7, DGCR2, DHRS2, DHRS4L2, DHX37, DHX40, DHX8, DIDO1, DIS3, DIS3L, DISP1, DISP3, DLD, DMPK, DMTN, DNAH1, DNAH14, DNAJC10, DNAJC5, DNAJC7, DNM3, DOC2B, DOK4, DOP1B, DPF1, DPF3, DPP8, DRC4, DRC8, DRG1, DSC3, DSG1, DSTYK, DTL, DTWD1, DVL3, DYRK1A, EBPL, ECHDC1, ECI1, EEA1, EFCAB11, EFTUD2, EGFR, EGLN1, EGLN3, EHBP1L1, EHD2, EIF2AK3, EIF2D, EIF3C, EIF3K, EIF4A3, EIF4G3, EIF5A, ELK3, ELMO2, ELOVL5, EMC1, EMC2, EMD, EMID1, EML1, EML6, EMP1, ENAH, ENGASE, ENO1, ENO3, ENTPD6, ENY2, EP400, EPB41L1, EPHB6, EPN1, EPN2, EPS15L1, EPS8L1, ERCC2, ERCC5, ERCC6L, ERI1, ERLIN1, ERMP1, ESD, ESF1, ESPN, ESYT2, ETFA, EVI2B, EVL, EXO1, EXOC7, EXOC8, EXOSC7, F11R, F3, FAAP100, FADD, FAM110C, FAM171A2, FAM171B, FAM20B, FAM220A, FANCI, FANCM, FASN, FBH1, FBN3, FBXL3, FBXO44, FBXW4, FER, FIRRM, FKBP3, FKBP4, FKTN, FLOT2, FNIP2, FOSL2, FOXA1, FOXC1, FOXD1, FOXJ2, FOXJ3, FOXK2, FOXP4, FRG1, FRMD5, FRMD6, FRS2, FSD1, FSD1L, FUS, FUT1, FUT3, GABPA, GAL, GALNS, GAPDHS, GAR1, GART, GAS2L3, GATAD2A, GCDH, GDF15, GET1-SH3BGR, GGACT, GID8, GINS3, GK, GLRX5, GLS, GMIP, GMPR2, GNAS, GNB1L, GNE, GNL2, GOLGA8B, GOLM2, GON4L, GOPC, GOSR2, GPATCH2L, GPHN, GPR137C, GPR157, GPR161, GPR176, GPT2, GRAMD1A, GRB10, GRIK5, GTPBP1, GZF1, H2AZ1, H6PD, HABP4, HAGH, HAPLN3, HAPSTR1, HAUS4, HCFC2, HDAC10, HDAC9, HDGF, HDHD5, HEATR3, HECA, HELLS, HELZ, HERC5, HEXIM1, HIF1AN, HLA-A, HLA-B, HMCES, HMCN1, HMG20A, HMGB1, HMGCS1, HMGN5, HMOX2, HNRNPA3, HNRNPAB, HNRNPK, HNRNPL, HNRNPM, HOOK1, HPSE, HROB, HS6ST1, HSD17B4, HSPA4, HTT, HUS1, HUWE1, HYAL2, HYCC1, HYDIN, IFT74, IGF2BP1, IGSF9, IKBKE, IKZF3, IKZF4, IL18, IMPDH2, INAVA, ING5, INO80E, INPP4A, IPO5, IQCN, IRF2BPL, IRF3, IRS2, ISYNA1, ITGA3, JDP2, JOSD1, JUND, KANK1, KANK2, KATNIP, KBTBD2, KCMF1, KCTD9, KDM1A, KDM4B, KDM4C, KDM5B, KDM6B, KEAP1, KHDRBS1, KHDRBS3, KHNYN, KHSRP, KIAA0586, KIAA0753, KIAA1328, KIF13A, KIF16B, KIF18B, KIF1C, KIF3A, KIFAP3, KIFC2, KIZ, KLHL26, KLHL36, KLK14, KLK7, KMT2B, KMT2D, KMT5A, KNL1, KRABD4, KREMEN1, KREMEN2, KRT7, KTN1, KXD1, L1CAM, L3HYPDH, L3MBTL2, L3MBTL3, LACC1, LAMA5, LARP1B, LAS1L, LAT2, LCOR, LDB1, LDB3, LEMD1, LEMD3, LENG8, LGALS8, LGALSL, LIG4, LIN52, LIN7A, LIN9, LITAF, LMAN2, LMF1, LMF2, LMNA, LMO7, LMTK1, LNPEP, LPIN2, LPP, LRP11, LRRC14, LRRC3, LRRC37A3, LRRC49, LRRN2, LSM5, LYPD6B, LYRM1, LZTS1, LZTS3, MAGEA6, MALL, MAML1, MAP3K20, MAP4K4, MAPKAPK2, MAPKAPK5, MAPT, MARCHF6, MATN2, MAVS, MBOAT1, MBOAT7, MBTD1, MBTPS1, MCAT, MCM3AP, MCM8, MDM2, MDM4, MDN1, MEAF6, MEAK7, MED19, MEF2A, MEF2D, MEIOSIN, MEIS2, METTL22, METTL23, METTL2A, MFN2, MFSD11, MGA, MGAT4A, MGAT4B, MGAT5, MGME1, MGRN1, MIA2, MIA3, MICOS10, MID2, MIEF1, MIEN1, MINK1, MIS12, MKI67, MLLT3, MLXIP, MOB2, MON1B, MORC2, MOSPD2, MPHOSPH8, MPP2, MPST, MPZL1, MR1, MREG, MRPL42, MRPL45, MRPL47, MRPS27, MRPS7, MRTFB, MSRB3, MSTO1, MTAP, MTARC1, MTDH, MTG2, MTHFSD, MTM1, MTMR11, MTMR12, MTOR, MVB12A, MVP, MX1, MXRA7, MYADM, MYCBP2, MYH10, MYH13, MYH14, MYH15, MYH2, MYO5C, MYO9A, N4BP2, N4BP2L2, NACC2, NAGA, NARF, NAT9, NAXD, NBPF12, NBPF19, NCAPH2, NDEL1, NDFIP1, NDUFA9, NDUFB8, NDUFS3, NDUFV3, NEK7, NEK9, NEMF, NEO1, NEU3, NFATC2, NFE2L2, NFE2L3, NFKBID, NHLRC2, NID1, NIPA2, NISCH, NLE1, NLGN2, NLRC5, NLRP1, NOC4L, NOD2, NOMO3, NOP53, NPC1, NPEPPS, NPIPA1, NPIPA2, NPLOC4, NPNT, NPRL3, NPTN, NR2C1, NR2C2, NR2F1, NR5A2, NRK, NSFL1C, NTN4, NTN5, NTSR1, NUBP2, NUCB2, NUDT4, NUP107, NUP133, NUP88, OAS3, OAT, OBI1, ODAD1, OFD1, OGA, OGFOD2, OGT, OLFM2, OLFML2A, OPRL1, OSER1, OTUD5, P4HTM, PAF1, PALM2AKAP2, PANK2, PAPLN, PAQR5, PARP4, PATL1, PAXBP1, PCBP3, PCGF2, PCID2, PCNX1, PCNX3, PCSK6, PDCL, PDE2A, PDHA1, PDP1, PDP2, PDPR, PDS5B, PEBP1, PEDS1-UBE2V1, PELI2, PER1, PEX26, PFKFB2, PFKFB3, PGPEP1, PHAF1, PHIP, PHKA2, PHLDB1, PHLDB3, PHLPP2, PHOSPHO2-KLHL23, PIGL, PIGN, PIGQ, PIGV, PIK3C2B, PIK3R5, PISD, PITPNC1, PKN1, PLA2G7, PLAU, PLCB4, PLEC, PLEKHA1, PLEKHG3, PLEKHG5, PLEKHM1, PLEKHN1, PLIN3, PLK1, PLOD1, PMPCA, POC1B-GALNT4, POGK, POGZ, POLDIP3, POLE2, POLH, POLL, POLR3C, POLR3E, POM121C, POMP, PORCN, PPAN-P2RY11, PPARA, PPCDC, PPFIA1, PPIH, PPIP5K1, PPL, PPM1A, PPM1B, PPM1E, PPM1N, PPP1R12A, PPP1R12B, PPP1R13B, PPP1R26, PPP1R3F, PRC1, PRCC, PRDM15, PRDM7, PRIM1, PRKCD, PRKCSH, PRKD2, PRKX, PRMT7, PRMT9, PRNP, PRORP, PROSER1, PRPF19, PRR11, PRR14L, PSIP1, PSMD2, PSME3, PSME3IP1, PSORS1C1, PTPRC, PTPRF, PTPRN2, PYCR1, QRICH2, RAB12, RAB27A, RAB36, RAB3IP, RAB40C, RABGGTB, RABL2B, RAC2, RAD21, RAD23B, RAD51, RAD51C, RAD52, RAI1, RALGAPA1, RANGAP1, RAP2C, RAPGEF6, RASD2, RASGRP1, RASIP1, RBBP8, RBM10, RBM19, RBM22, RBM23, RBM39, RBM42, RBM8A, RBMS2, RBMX2, RCAN1, RCAN2, RCBTB2, RCC1, RCOR3, REEP4, RELCH, REXO5, RFWD3, RFX1, RGL1, RGL2, RHBDD3, RHBDL3, RIC8B, RING1, RIOK3, RIPOR1, RNASE4, RND3, RNF10, RNF11, RNF121, RNF130, RNF135, RNF145, RNF149, RNF152, RNF157, RNF185, RNF220, RNF41, RNF5, RNPEP, RO60, RPE, RPGRIP1L, RPL11, RPL17, RPL22L1, RPL27A, RPL34, RPL36, RPL6, RPN2, RPRD1B, RPS27A, RPS4X, RPS6KA3, RPS6KA5, RPS6KL1, RPS7, RPUSD1, RRBP1, RRP1B, RTN2, RTN4, RTN4RL1, RUNX1, RXRB, S100A13, S100A16, S100A5, SALL2, SAMM50, SAP30BP, SAXO2, SAXO6, SBK1, SBNO2, SCAF4, SCAMP3, SCAMP4, SCN8A, SCO1, SCRIB, SDC1, SDCBP, SDCCAG8, SDF2, SEC13, SEC14L1, SEC23A, SEC24B, SEMA3F, SEMA4A, SEMA4D, SEPTIN7, SEPTIN8, SERBP1, SERPINE1, SETD4, SETDB2, SF3B2, SF3B3, SFR1, SFSWAP, SGF29, SGO2, SGSH, SGSM3, SH2B1, SH2B3, SH3BP4, SH3GL1, SH3GLB2, SH3KBP1, SHB, SHC2, SHMT2, SHOC2, SHROOM1, SHROOM3, SHTN1, SIAH2, SIN3A, SIRT4, SIRT6, SIRT7, SKA1, SKIL, SLC12A4, SLC12A6, SLC15A4, SLC17A5, SLC22A17, SLC23A2, SLC23A3, SLC25A1, SLC25A17, SLC25A19, SLC25A21, SLC25A23, SLC25A37, SLC25A41, SLC26A11, SLC2A8, SLC35E2B, SLC35F5, SLC38A10, SLC39A9, SLC43A2, SLC4A11, SLC52A2, SLC66A2, SLC7A6, SLC7A8, SLC8B1, SLC9A5, SLX4IP, SLX9, SMAD4, SMAD7, SMARCC2, SMC4, SMIM15, SMN2, SMTN, SMTNL2, SMUG1, SMURF2, SMYD4, SNRNP35, SNX10, SNX22, SOAT1, SOD2, SON, SOX4, SP3, SP4, SPACA6, SPATA20, SPDL1, SPG21, SPG7, SRGAP2, SRP72, SRRM2, SRSF6, SS18L1, SS18L2, SSR3, ST3GAL5, STARD3, STARD3NL, STARD9, STAT2, STAT6, STEAP2, STIL, STIP1, STK11, STK36, STK4, STRADB, STRBP, STX16, STX8, SUGP1, SUGP2, SWT1, SYF2, SYNE3, SYNRG, SYT1, SYTL3, SYTL4, SYTL5, TAF15, TAF1A, TAF8, TAFA2, TANGO2, TARDBP, TARS3, TATDN2, TAX1BP1, TBC1D10B, TBC1D16, TBC1D17, TBC1D19, TBC1D24, TBC1D25, TBC1D3, TBC1D3L, TBC1D4, TBCE, TBKBP1, TC2N, TCF12, TCHP, TCP11L2, TCTN2, TDP1, TDRKH, TECR, TEDC1, TENT5A, TEX14, TEX2, TEX30, TFDP1, TFDP2, TFIP11, TGOLN2, THAP11, THAP7, THOC5, TIMM9, TJP1, TK2, TLCD3A, TLCD5, TLE3, TLN2, TMBIM6, TMC6, TMEM107, TMEM132B, TMEM14C, TMEM183A, TMEM201, TMEM208, TMEM219, TMEM231, TMEM263, TMEM51, TNFAIP2, TNKS, TNNT1, TOMM40L, TOP3B, TOR1AIP1, TOR1AIP2, TP53BP1, TP53BP2, TPBG, TPD52L2, TPGS2, TPP2, TPPP, TPTEP2-CSNK1E, TRAPPC10, TRIM11, TRIM13, TRIM37, TRIM74, TRIM9, TRMT1L, TRNAU1AP, TSC22D1, TSHZ2, TSPAN14, TSPAN8, TSPYL2, TTBK2, TTC23, TTC3, TTC9C, TTF1, TTL, TTLL1, TTLL4, TTPAL, TUBA1A, TUBB2A, TUBD1, TUBG2, TUBGCP4, TUBGCP5, TWF1, TXLNA, TXLNG, TXN2, TXNL1, U2AF2, UBA2, UBB, UBE2A, UBE2I, UBE2J2, UBE2M, UBE2Q2, UBE2W, UBE3B, UBE3C, UBL7, UBXN11, UBXN2A, UBXN7, UCHL5, UFD1, UFM1, ULK1, UNC45A, URGCP, USP12, USP16, USP25, USP36, USP38, USP43, USP6NL, USP7, UVSSA, VAMP3, VASP, VEZT, VGF, VPS18, VPS26B, VPS29, VPS39, VPS9D1, VSIG10, VTI1B, WARS1, WASF3, WASHC1, WDFY2, WDR20, WDR26, WDR27, WDR3, WDR76, WDR81, WDR89, WIPF2, WIZ, WNT7B, WRAP53, WSB1, XPO4, XPR1, XYLT2, YARS2, YBX2, YBX3, YES1, YJEFN3, YJU2B, YPEL5, YTHDC1, YTHDF1, YY1, ZBED4, ZBTB1, ZBTB10, ZBTB14, ZBTB37, ZBTB42, ZBTB46, ZBTB7A, ZBTB7B, ZC3H11A, ZC3H12B, ZC3H13, ZC3H4, ZC3H6, ZCCHC17, ZCCHC8, ZDHHC4, ZFAND5, ZFAND6, ZFP1, ZFP62, ZFP64, ZFX, ZHX3, ZMYM2, ZNF133, ZNF136, ZNF142, ZNF146, ZNF175, ZNF205, ZNF207, ZNF211, ZNF224, ZNF225, ZNF227, ZNF236, ZNF254, ZNF264, ZNF266, ZNF267, ZNF268, ZNF274, ZNF28, ZNF280B, ZNF281, ZNF286A, ZNF302, ZNF304, ZNF319, ZNF320, ZNF329, ZNF333, ZNF337, ZNF343, ZNF385A, ZNF395, ZNF397, ZNF41, ZNF416, ZNF45, ZNF461, ZNF468, ZNF473, ZNF48, ZNF496, ZNF510, ZNF512B, ZNF519, ZNF525, ZNF527, ZNF532, ZNF544, ZNF558, ZNF559, ZNF567, ZNF587, ZNF594, ZNF687, ZNF701, ZNF708, ZNF738, ZNF76, ZNF765, ZNF77, ZNF770, ZNF778, ZNF780A, ZNF791, ZNF800, ZNF808, ZNF821, ZNF83, ZNF830, ZNF837, ZNF839, ZNF85, ZNF875, ZNFX1, ZNHIT3, ZNRD2, ZSCAN32, ZSWIM7, ZUP1, ZWILCH
